Source: Rummagene, which extracts columns of genes from supplementary tables. Genes are given as human symbols even where the study used another organism, and not in the table's order.

Genes (68): ADAMTS7 AIDA AMT APOC1 APOE ATXN2 B9D2 BCAS3 BMAL1 BROX C19orf38 CARF CARM1 CAVIN1 CDKN2A CDKN2B CELSR2 CFDP1 COL4A1 COL4A2 FAM177B FES FGD5 FLT1 FURIN GGCX GGT7 GPX1 GUCY1A1 HHIPL1 HNF1A HTRA1 ICA1L IL6R JCAD LDLR LIPA LPA LPL MAT2A MIA3 MORF4L1 MRAS MST1 NBEAL1 NECTIN2 NICN1 PHACTR1 PLG PLPP3 PSRC1 SH2B3 SLC22A3 SMAD3 SMARCA4 SMG6 TAF1A TGFB1 TMED1 TMEM170A TMEM91 TNS1 VAMP5 VAMP8 WDR12 YIPF2 ZFP36L2 ZNF827
Column: media-1.xlsx-Sheet1-Unnamed_1

Paper: PMC11312448
